Paper: PMC6751159
Gene lists read by software from the paper's tables and supplementary files (Rummagene). Names were converted to human gene symbols, whatever the organism studied; row order is not kept.

Column: 41467_2019_12194_MOESM4_ESM.xlsx-Fig_5d-Unnamed_0
Caption: The source data underlying Figs. **1**  Source data file
Genes (5): MMP9, FN1, CCND1, CCNE2, ZEB1

Column: 41467_2019_12194_MOESM2_ESM.xlsx-Sheet1-Unnamed_0
Caption: (Fermentas) was used to carry out qPCR in an Eppendorf Real time PCR machine. **1**  Supplementary Data 1
Genes (80): RB1, CDK1, TRIM28, ATM, KAT5, BRCA1, SMAD4, ACTL6A, SMAD3, RUVBL1, ZEB1, CCND1, HMGA1, RRM2, MAX, MMP15, CASP10, GOT1, YY1, SUPT7L, MMP14, PLAU, ODC1, GAPDH, APAF1, MTDH, TRRAP, CBX5, HDAC1, CCNB1, RANBP1, DHFR, CCNE2, PMAIP1, VIM, CCND2, HBP1, CDKN1A, RBBP8, MYBL2, MMP9, HK2, CEBPA, ZEB2, CDKN2C, CCNA2, KAT2A, MDFIC, FOSL1, SULT2A1, CDK4, SLC2A1, SIRT1, GPAM, CAD, SP1, CDK2, XRCC1, CCNE1, TK1, POLA1, MCL1, TOPBP1, KAT2B, TFE3, MTA1, BCAT1, EP300, SHMT1, PFKM, PRMT5, CASP7, PDCD10, ENO1, RRM1, BAX, LDHA, FN1, RUVBL2, TP53
